Source: Rummagene, which extracts columns of genes from supplementary tables. Genes are given as human symbols even where the study used another organism, and not in the table's order.

Genes (25): CASP3, UBA1, SNCAIP, LRRK2, PRKN, SNCA, COX6B2, UBE2L3, CYCS, SLC18A1, SLC25A4, SLC6A3, SDHA, GPR37, TH, UBE2J2, APAF1, CASP9, NR4A2, UCHL1, PINK1, HTRA2, NDUFS7, GBA1, PARK7
Column: 363145.f3.xls-TableS8-Unnamed_1
Caption: Click here for additional data file

Genes (22): SNCAIP, UBE2L3, NR4A2, PRKN, LRRK2, GPR37, PINK1, CYCS, TH, UBE2J2, APAF1, HTRA2, GBA1, COX6B2, UBA1, SLC6A3, SLC25A4, SDHA, CASP3, CASP9, SLC18A1, PARK7
Column: 363145.f3.xls-Table_S9-Unnamed_1
Caption: Click here for additional data file

Genes (14): CASP3, SLC18A1, UBE2L3, TH, SLC6A3, APAF1, NR4A2, CASP9, GBA1, UBE2J2, PRKN, CYCS, UCHL1, COX6B2
Column: 363145.f3.xls-Table_S10-Unnamed_2
Caption: Click here for additional data file

Paper: PMC2774487
